Gene lists read by software from the paper's tables and supplementary files (Rummagene). Names were converted to human gene symbols, whatever the organism studied; row order is not kept.

Genes (10): SP7, MMP2, COL1A2, TFRC, SOST, COL1A1, BGLAP, RUNX2, ALPL, MMP9
Column: mmc1.pdf-2-Gene_symbol; mmc2.pdf-13-Gene_symbol

Paper: PMC11790506
